Paper: PMC8261504 (part 167 of 183)
Source: Rummagene, which extracts columns of genes from supplementary tables. Genes are given as human symbols even where the study used another organism, and not in the table's order.

Column: ADVS-8-2101458-s006.xlsx-S_Table_8_1_TCGA-Unnamed_541
Caption: Supporting Table 8.1  Click here for additional data file
Genes (128): ABCC3, ADAM23, AEBP1, AFP, ANKRD17, ARHGAP11A, ARL4A, ARMH3, ASIC4, ATP5MC1, ATP6V1G1, BBX, BGLAP, C21orf91, C2orf68, CD55, CD79B, CDH6, CEACAM6, CENPE, CHEK2, CMA1, CPT1A, CTSF, CYBRD1, CYP2A6, DDI2, DDIT4, DERA, DIAPH3, DMAC1, DNAJC12, DOCK5, DSCAM, DTX4, EEF1A2, EIF3B, EPHX2, ETHE1, FADD, FASTKD2, FERMT3, FGF23, GALC, GNS, HDAC6, HEG1, HMGN3, HRAS, HRH1, IFITM3, IGFBP6, IL17D, INHBA, INPP4B, ISLR2, KCNK9, KDM7A, KIF22, LY6G5B, MAMDC2, MARK1, MED24, MMS19, MRPL24, MRPS5, MSH2, MTNR1B, MUSTN1, NAPG, NDUFS4, OR51A2, PCDH11X, PLEKHD1, POLD3, POLR1D, POLR2A, PON2, PPP1R3D, PRKCQ, PXMP2, RASAL2, RCCD1, RETREG1, RFC2, RIDA, RIMOC1, RO60, RPL24, S100A1, S100A10, SALL1, SCARA3, SCARB2, SCO1, SLAMF6, SLC25A24, SLC25A4, SLC30A7, SLC35D1, SMC2, SNRPD2, SPRING1, STK10, SULT1A1, SYNGR3, TFAP2E, THSD4, TM9SF2, TMEM18, TMF1, TNIP1, TNKS, TOMM20, TOMM34, TRPV1, TUBB2A, UTP20, VEGFA, VEZT, VTA1, VWA5A, YOD1, ZBTB35, ZNF207, ZNF629, ZNF83, ZNF878

Column: ADVS-8-2101458-s006.xlsx-S_Table_8_1_TCGA-Unnamed_542
Caption: Supporting Table 8.1  Click here for additional data file
Genes (127): ABCC5, AGO1, AGR2, ALDH9A1, ANK3, APEX2, ARNT2, ASIC1, ATF1, ATP23, AURKA, BACE1, BAG3, BRCA1, BTLA, BUB1, C2CD2, C2CD4A, CALB1, CARNMT1, CASQ2, CCN2, CD44, CD81, CDK19, CKAP4, CKLF, CKM, CTBS, CTNNBL1, CTSG, CYP27B1, CYREN, DARS2, DCBLD1, DCTN5, DMGDH, DNAJA4, DOCK5, DOT1L, DRC9, DYNC2I1, EDN1, EIF3A, EIF5, EPB41L4A, EPX, ERP29, ETS2, ETV4, ETV7, FANCF, FGF3, GPX4, GRIA3, GTF3A, H2AC6, HECTD2, HEPACAM, HSPE1, IKBKE, IL2, KLC1, KNL1, KNTC1, KPNA5, KRIT1, LETMD1, LYPLAL1, MAPK3, MED7, MROH1, MRPL24, MTCH2, MTF2, NDUFB6, NDUFC2, NMB, NPEPPS, OR2T2, PARP2, PBX1, PCDH9, PELP1, PEX14, PIK3C2G, PPM1M, PPP1R17, PRCP, PRKCSH, PRKCZ, PRMT1, RAC2, RELN, RGS19, RGS3, RNPS1, ROR1, RPL37A, SANBR, SGO1, SGTB, SH3GL1, SIT1, SLIT2, SMAD6, SMCO4, SNAPC1, SORL1, SSR1, SUSD6, SWSAP1, SYTL2, TBL1X, TMED10, TNFSF15, TOX3, TPBG, TRAF1, TRIM36, UPP1, USHBP1, VWA5A, WNT7A, ZNF518A, ZNF655, ZNF750

Column: ADVS-8-2101458-s006.xlsx-S_Table_8_1_TCGA-Unnamed_543
Caption: Supporting Table 8.1  Click here for additional data file
Genes (129): ABCC9, ACTMAP, ADGRG6, AGPAT5, ALG10B, ANKRD29, ANKRD34C, ANXA2, ARID3C, ARL4A, ASPN, AVPR1A, BIVM, CD164, CDK16, CDX2, CENPL, CFD, CMTM6, CNN2, CSE1L, CTSH, CXCL5, DCAF7, DEFB103B, DIMT1, DNAJC15, DOCK10, ERBB4, EXO5, EXOSC5, F3, FAM174A, FAM216A, FAS, FBXO32, FBXO5, FGF4, FOSB, G0S2, GCC2, GIMAP5, GINS1, GLIPR1, GPT2, GSR, GTF3A, GZMM, H4C13, H4C6, HELLS, HERPUD1, HK2, HPS3, HS6ST2, INPP5B, KCNA2, KCNJ15, KCNK3, KEAP1, KLHL18, KNDC1, LILRB3, LMNA, MAGED1, MBD4, MCRS1, MCUB, MICU2, MR1, MT1E, MTAP, NCAPG2, NDUFAF7, NHSL3, NMBR, OBP2A, OR2T5, OVOL1, PAX7, PDGFA, PHIP, PITPNC1, PLEKHA4, PLK2, PPA2, PPM1L, PRNP, PRPS1, PRPS2, PTP4A3, PTPN13, PTPN18, RANGRF, ROPN1B, RTN3, SBSPON, SEC61A2, SF3B4, SH3GLB1, SLC12A4, SLC26A8, SMARCC1, SMO, SNRPC, SNX10, SOX9, SPECC1, SRSF5, SUCLG1, SUZ12, TAX1BP3, THBS4, TIMP1, TIPE2, TMED3, TMEM167A, TNFRSF21, TNNI3, TOMM70, TOP1, TPBG, TRAK1, TRIP13, TWIST1, XRN1, ZNF45, ZNF451, ZNF83

Column: ADVS-8-2101458-s006.xlsx-S_Table_8_1_TCGA-Unnamed_544
Caption: Supporting Table 8.1  Click here for additional data file
Genes (124): ACAD8, ACADSB, ACADVL, ADAMTS4, ADAMTSL5, ADAR, ADRB1, AHI1, ALG5, AMFR, APEH, APOM, ATP10A, ATP2A2, BATF3, BCAS2, BLTP2, CAPN6, CASP8, CATSPERB, CCDC88A, CCT5, CDC20, CDKN2AIP, CDPF1, CHTOP, CLDN10, CMC2, CNTN2, CREBZF, CRIPT, CROCC, CTSK, CUL7, CX3CR1, DCAF16, DDX60, DEK, DENND6B, DSP, EHBP1L1, EIF2B5, EIF4EBP1, FAM124B, FBXO36, FGF5, FLNA, FSCN1, GGCT, GIP, GJA1, GNL2, GPR158, GRHL2, GRK2, H1-0, H2AC13, HDAC3, HLA-DPA1, HSPA5, HTR1E, IL18BP, ISOC1, JPT1, KIF18A, KLHDC2, LAYN, LRP8, MCM3, METTL13, MLPH, MRPL12, MRPS18C, MXRA7, N4BP2L1, NCMAP, NDUFS6, NFX1, NGF, NPY, NR2F2, NSUN3, OAF, OR5K2, P2RX5, PDE12, PECAM1, PLSCR3, POU2F1, PPP1R14A, PRKG1, PRPS2, PSG1, PSMG2, RAD17, RAP2A, RBM15B, RCBTB2, REEP6, SAMD1, SCAND3, SLBP, SLC18A1, SLC39A8, SORBS1, SOWAHA, STX3, TAGLN3, TCEAL8, TGFB2, TGIF2, THADA, TMT1A, TTC16, TTF2, UBR7, UBXN4, USP1, WDR75, YY1, ZBTB5, ZC3H11A, ZC3H4, ZNF808

Column: ADVS-8-2101458-s006.xlsx-S_Table_8_1_TCGA-Unnamed_545
Caption: Supporting Table 8.1  Click here for additional data file
Genes (128): ACAN, ACOT9, ACTG1, ADD3, AFAP1, ASTN1, BAALC, BCL6, BKGD, BLVRA, CCDC125, CCM2, CCNB1IP1, CCNE1, CDC42BPA, CDK20, CDK7, CENATAC, CEP19, CFAP20, CHCHD3, CLCA1, CLOCK, COL8A2, COX6B1, COX8C, CTCF, CTSL, CYP20A1, CYP39A1, DNAL1, DOT1L, EIF4E, EIF4EBP1, EPN2, FABP4, FCHSD2, FDPS, FETUB, FGF6, FPGT, FRMD5, GK, GLIPR2, GOT1, GPD1, GPR37, GPS2, GTF2H4, H2BC12L, H2BC14, H4C9, HLA-B, HMGCR, IDH3G, IFI16, IFITM2, IGFBP6, ING2, IPO8, KIT, LDLRAP1, LHX6, LSG1, LYAR, LYSMD2, MAD2L1, MAPK1, MKNK1, MMRN2, MPDZ, NAXD, NCOR1, NDC1, NDRG1, NEU1, NPAS4, NPY1R, NTAN1, NUDT4, OR2A42, PAX9, PCLO, PDGFD, PKIG, POU2F3, PPFIBP1, PPP1R7, PRMT1, PSMD6, PUS7, RBM18, RDH12, RGPD8, RNF19B, RPL39L, RUNX1, S100A11, SAT1, SFPQ, SLC7A2, SLCO2A1, SMC4, SNAPC3, SRXN1, STYXL1, SUSD4, TAF5, TCF20, TINAGL1, TLNRD1, TMEM171, TNFRSF10B, TNNI3K, TNPO1, TNRC18, TRIAP1, TRIQK, TRPM2, TTLL1, UAP1, USF2, USP33, UTP15, WASF1, WFIKKN1, YLPM1, ZC3H12C

Column: ADVS-8-2101458-s006.xlsx-S_Table_8_1_TCGA-Unnamed_546
Caption: Supporting Table 8.1  Click here for additional data file
Genes (124): ACVR2B, AGPS, ALG14, ANKRD46, APLP2, ATP5F1B, AURKC, BBOF1, BET1, BHMT, BRD4, BRIP1, BTD, CCNA2, CCNB1, CCND2, CENPE, CERK, CERS6, CETN2, CHML, CHST5, CIAPIN1, CNN2, CPEB1, CPSF1, CPXM1, CTSO, CXCL10, CYSRT1, DRC4, DVL2, DZIP3, EIF4E2, ELL2, EXTL2, EZH2, FAM180B, FGF7, FOXD4L4, GPR107, HHEX, HPN, HS3ST3B1, HSPA12A, IFT27, KCNK1, KDR, KLHL42, KPNA2, KRT18, KRT37, LAMTOR5, LHFPL5, LSM10, LZIC, MACROH2A1, MAFF, MAPK3, MED13, MSLN, MSX2, NDUFA6, NDUFV2, NFAT5, NMT1, NOP16, NPY1R, NPY2R, NTM, NUCKS1, NUSAP1, OR2T27, OXA1L, PCDH10, PCTP, PHB1, PIAS1, PIP4P2, PIP5K1C, PJA2, POLR3G, POMP, PRDM10, PYCR1, RAB11FIP4, RAD54L, RIOK3, RNPEP, RYK, SEC16B, SESN3, SLC10A6, SLC20A1, SLC39A8, SLC43A1, SLC4A10, SOSTDC1, SST, STEAP1, STK4, SV2A, TAC1, TCEA1, TCF7, TGFB1I1, TKFC, TM6SF1, TRAPPC1, TRIM16, TRIM45, TSPAN8, TTC13, UBA6, UBE2E3, USB1, USF1, VDR, YKT6, ZNF16, ZNF268, ZNF708, ZNF777, ZSCAN29

Column: ADVS-8-2101458-s006.xlsx-S_Table_8_1_TCGA-Unnamed_547
Caption: Supporting Table 8.1  Click here for additional data file
Genes (126): AARD, ABCC11, ABHD12, AGMAT, ALOX5AP, ARF3, ARFIP2, ASPM, BACE1, BARD1, BTF3, C1orf198, CA1, CANT1, CAPG, CCP110, CD80, CD99L2, CDT1, CEP85L, CLEC4E, CTSS, DCAF17, DCTPP1, DDT, DENND4A, DGCR2, DHRS1, DNAJA4, DNAJC2, EGFLAM, EHF, EIF3D, EIF4B, FAM174B, FBXO41, FGF8, FLCN, GABPB2, GADD45B, GADD45G, GDE1, GLRX, H2AC15, HAL, HMMR, HOXB8, IFRD1, IL11, IL18, IRF2, ITPKA, ITSN1, JUN, KDM3B, KDM8, KLHL9, LAMA4, LARP4, LIN52, LPP, LYRM9, M6PR, MATCAP2, MCCC1, MED18, MESP2, MICAL1, MKKS, MLLT10, MTBP, MYG1, NDC1, NDUFA5, NPR3, NPY5R, NRXN1, OR2T35, PABPN1, PDZD2, PLA2G7, POC1B, PODXL, POLG2, POLR3D, POU2AF1, PPP2R3C, PSG7, PTPRR, RAB27A, RAPGEF4, RET, RMDN1, RNASE13, RNF144B, RPS7, RRAS2, SEC24D, SERPINA1, SF3B2, SGMS2, SGO2, SLC24A3, SLC39A3, SLC6A3, SMAP2, SNX7, SNX8, SPATS2L, SRSF11, STAM, STX8, SVOP, TFCP2L1, TIRAP, TMEM131L, TRO, TTC39C, UBE2G1, UBQLN1, UNC119, UPF3A, VANGL1, VAX1, YAF2, ZBTB8A

Column: ADVS-8-2101458-s006.xlsx-S_Table_8_1_TCGA-Unnamed_548
Caption: Supporting Table 8.1  Click here for additional data file
Genes (126): ACTG1, ADAM22, ADAM8, ANKRD24, AP2S1, ARHGEF15, ATP2B1, BDP1, BUB1B, CACNA1B, CBX2, CD33, CDKN1C, CENPI, CIPC, CKS1B, CMTM6, COL16A1, CRLF1, CTSV, CTTN, DCLK1, DDX49, DLG4, DPF2, DSCC1, DUOXA2, EIF4EBP1, EIF5, ELL, EPHA5, EPS8L3, F5, FAHD2B, FARSA, FCAR, FGF9, GNAS, GPCPD1, GPR88, HMOX2, HSF4, IRF2BP1, JCAD, KCNMB4, KDELR2, KIAA0319L, LGR5, LOXL1, MAL2, MAPK7, MLPH, MMP11, MMP24, MPHOSPH6, MRC2, MREG, MRPS35, MRTO4, MYH9, MYO1B, NCOR2, NEDD9, NEFH, NEK2, NOS1, NPR3, NTRK2, NTS, NUP93, OR4A47, ORMDL2, PADI1, PANK1, PEG10, PGRMC1, PHACTR1, PHLDA3, PLCXD1, PLOD3, PMEL, POC5, POLR2H, PPIH, PSMC6, PSRC1, RAB13, RAB40C, RAE1, RBM8A, RGCC, RGL1, RNF125, RPL10, SACK1F, SAT1, SEMA4B, SEPHS2, SERPINH1, SET, SF3B3, SGK1, SLC49A4, SLCO3A1, SNAP25, SNAPC3, SNX12, SPAG5, SPCS3, SPEN, SRP54, STAMBP, STAT1, SULT1A1, TACC1, TIPE2, TMC8, TMEM140, TNPO1, TREX2, TRIM22, UBFD1, UPP1, UROS, ZER1, ZMYM6

Column: ADVS-8-2101458-s006.xlsx-S_Table_8_1_TCGA-Unnamed_549
Caption: Supporting Table 8.1  Click here for additional data file
Genes (124): ABCC2, ACP3, ACTR1A, ADRA2A, AGPAT1, AHR, AKR1C3, ATG9B, ATXN7L1, BCKDHB, BCL9, C1orf198, CALM2, CAPZB, CASP9, CCDC117, CCL3L3, CD164L2, CDC20, CDC25C, CDK5RAP1, CDKN1A, CENPI, CEP55, CHAT, CIRBP, CMPK1, COMMD9, COX7B, CRADD, CTSW, CYP26B1, DAB2, DDB2, DHFR, DOCK1, DR1, EMC3, EML6, EPS8, FAM50A, FBXW11, FGFBP1, FOXC1, FSCN1, GALC, GCNT2, GLUD1, GOLGA6L2, GOLGA8A, GRAMD2B, GRN, GUCD1, HDAC6, HDC, HERPUD2, HJURP, HNRNPAB, HNRNPK, IDS, IFIT3, IKZF4, IRAK1, ISL1, ITGB8, KCNH3, KLRK1, LEPROTL1, LGALS12, LIFR, LRRFIP2, MAP4K3, MAPK8, MGST1, MPHOSPH10, MYO1G, NDUFA10, NOP10, NOP14, NREP, NTSR1, NUP54, NUTF2, OR9G1, PCDH8, PEX19, PHLPP2, PILRA, PLEKHA8, PNN, POLA1, PRKCB, PRKCH, PSMA5, PYGL, RAI2, RCN2, RGS16, RNASEL, RPS4X, SAA1, SAR1B, SCD, SLC29A1, SLC46A3, SMG7, SNRPD1, SOS2, STRN3, STT3A, STXBP6, SVEP1, SYNE2, TFDP1, THBD, THOC6, THY1, TMTC2, TNFAIP6, TPP2, UGGT1, WDR33, XK, ZNF2

Column: ADVS-8-2101458-s006.xlsx-S_Table_8_1_TCGA-Unnamed_550
Caption: Supporting Table 8.1  Click here for additional data file
Genes (126): ABHD14A, ACO2, AFDN, AIRE, ARHGAP35, BAG5, BLCAP, BLTP3B, C6orf120, CASP8AP2, CBR3, CCN2, CCNA2, CCT6A, CDC27, CEBPZ, CELF2, CENPA, CHAF1A, CIAO1, CKMT2, CMTM6, COL21A1, CPT2, CTSZ, CYBA, CYTL1, DNAH1, DNAJB4, DPYSL3, EHMT2, EIF3K, EIF4A2, EOGT, EPHA4, ERI2, ERO1A, EXOSC2, FANCM, FGFBP2, FGGY, FIGLA, FLRT2, FLT3, FSTL1, FTH1, FXYD4, GABRB3, GADD45G, GCC1, GGCX, GRWD1, GSTT2, HACD4, HAL, HELLS, HLA-DPA1, HOXC4, HSPD1, IFT81, IGDCC4, IL10RA, IL18RAP, ILF3, INCENP, KIAA1143, KIF5B, KLF11, KLHL14, LONP2, LYSMD2, MAMDC4, MAPK11, MC1R, MOK, MOSPD1, MRPL2, NABP2, NOXO1, NPTXR, OCA2, OGDH, OPRD1, P4HA2, PAQR7, PCLAF, PLA2G2C, PLEKHA4, POP5, PPIF, PRDX3, PROK2, PSMD14, PTGER4, RBBP6, REM1, RIPPLY3, RPS7, SERPINB12, SH3PXD2A, SNX33, SP1, SPON2, STEAP1, STK4, TBX3, TCF19, TIMMDC1, TM9SF4, TMEM53, TNK1, TNPO1, TPGS2, TRAF4, TSPAN8, TWF2, UBE2Z, UBXN6, UCP1, UIMC1, USP8, VPS4B, XPNPEP1, ZMIZ1, ZSCAN29, ZSCAN31

Column: ADVS-8-2101458-s006.xlsx-S_Table_8_1_TCGA-Unnamed_551
Caption: Supporting Table 8.1  Click here for additional data file
Genes (124): ABCC8, ACTR3B, AHNAK2, AKIRIN1, ANKRD27, ANXA2, AQP1, ARIH2, ASF1B, ATG4A, BIN3, BPNT1, BRCA1, BRD8, C11orf52, C9, CALR, CAT, CCDC88A, CDC34, CLINT1, CMBL, CNIH4, COA5, CTSB, CYSTM1, DAB2IP, DGLUCY, EFCAB14, EGLN1, ENOSF1, FGFBP3, FXYD4, GABRP, GATA2, GDNF, GINS2, GNA13, H2AC25, H3C8, HACD2, HJURP, HLA-DMB, HOXA5, HOXB1, IDE, IGSF8, IL15, IQCC, IRF2, JAK2, JUN, KCNH8, KDM4A, KIF15, KIF5B, LARP7, LITAF, LRP2, LSM2, LTK, MALSU1, MAPK9, MAPRE1, MC2R, MED13L, MIS18A, MLST8, MMD, MOB1A, MVD, NANOS1, NDST2, NFE2L2, NPIPB15, NPL, NREP, NSDHL, NUDT12, NUP58, NUP62CL, OPRK1, OPTC, PKIG, PLA2G15, POLE2, PPARG, PSMB1, PSMD10, RAN, RFWD3, RHOBTB3, RPAP1, RPS27, RRP12, SELENBP1, SEMA4F, SOX8, SPAG4, SPATA3, SPEG, SPIB, SSTR2, STT3B, TAGLN2, TEAD4, TGFBR2, THSD4, THYN1, TMC6, TMEM25, TNFRSF10B, TRA2A, TRPM1, TSHZ1, TUBA1A, TUBA3D, TXNIP, UBIAD1, ZFP36, ZNF286A, ZNF486, ZNF70, ZSCAN18

Column: ADVS-8-2101458-s006.xlsx-S_Table_8_1_TCGA-Unnamed_552
Caption: Supporting Table 8.1  Click here for additional data file
Genes (120): ADAR, AHCYL2, AKIRIN1, AP1S2, ASXL1, BACE2, BEX4, C1QL1, C6orf62, CACNB2, CADPS2, CAP1, CAPSL, CEBPZ, CNOT4, CSNK1E, CSPG4, DDR1, DNAJA1, DSP, DTNA, ECM1, EGFL6, EGLN2, ENOX2, EP300, FAM8A1, FBXO5, FOLR1, FOXN2, GASK1B, GCNT1, GLRX, GOSR1, GPN1, H2BC12L, HEBP2, HSPA9, INPP4A, ITFG1, ITIH3, KDM1B, KRT4, KRT7, LDHB, LPP, MAPK10, MARCKS, MC3R, METAP1D, MFGE8, MPZL2, MRPL27, MSH3, MYG1, NDUFAF7, NDUFB3, NEUROD2, NMRK1, NRAS, OAT, OLFM4, OPHN1, OPRL1, OR10S1, OTUD7A, PACC1, PDCD10, PIH1D1, PIP4P2, PLEK2, PPP4R4, PRMT9, PSMD10, PSMD13, QRSL1, RABGAP1, RAMP1, RASL10A, RBBP4, RBBP7, RBX1, RGS18, RNGTT, RUNX1, S100A1, SCAMP2, SEC11A, SERPINB11, SERPINB8, SLC7A2, SNAPC1, SOCS2, SOCS7, SREBF1, ST3GAL1, SV2A, SYK, SYNGR1, SYT12, TAF1D, TBC1D17, TGFB3, TOGARAM1, TRIM11, TSC22D1, TSPAN3, UNC5B, USP15, VEGFD, WDR48, WDR6, WLS, WTAP, ZBED8L, ZC3H6, ZEB2, ZNF296, ZNF574, ZSCAN16

Column: ADVS-8-2101458-s006.xlsx-S_Table_8_1_TCGA-Unnamed_553
Caption: Supporting Table 8.1  Click here for additional data file
Genes (121): ADI1, ADK, AHCY, AP1G2, ARL5A, ARL6, ARPP19, ASTN2, BARHL1, BCL2L13, BDKRB1, BRD8, BROX, CADM1, CAPZA2, CBX3, CCDC88C, CD59, CDC42, CDC5L, CDS1, CLIP4, CNTNAP2, COL16A1, CRISP3, CSDE1, DALRD3, DDX18, DGCR2, DMRT1, DPPA3, DPYSL2, E2F7, EGLN3, EVI2B, EYA3, FANCM, FBLN5, FGFBP3, FLG, FRMD8, FZD1, FZD5, GBP4, GMFB, GOLIM4, GPR39, H2BC11, HCLS1, HEPACAM2, HOXB3, HSPB2, INMT, IRGM, KAZALD1, KIF2C, KRTAP3-1, LAMB3, LPCAT4, LY6G6D, MAPK13, MC4R, MDC1, MPHOSPH9, MRPL14, MRPL27, MSH2, NDEL1, NHP2, OPRM1, PAIP2, PAK1, PBK, PIGC, PLEKHB1, PLEKHO1, POLR2B, PRKCE, PTHLH, PTPRA, RAD51B, RAPGEF2, RASSF1, RBMX, RBP4, RETREG3, RPS3A, SC5D, SF3A1, SF3B5, SH3GLB1, SLC25A4, SLC30A9, SLC39A3, SLC4A4, SNCG, SOX9, SPARC, SSR1, STAG1, STK17B, SYT17, SYTL4, TAF9B, TET1, TGFB2, TGIF2, TINF2, TMPO, TNFRSF11B, TRIM25, TUBB6, UBE2A, UBTF, UQCC2, VMA21, WDR45B, WDR97, WWC2, XPO6, ZBTB16

Column: ADVS-8-2101458-s006.xlsx-S_Table_8_1_TCGA-Unnamed_554
Caption: Supporting Table 8.1  Click here for additional data file
Genes (122): ABCA7, ABHD15, ACSM3, AEN, AIPL1, ALDH4A1, ALPK2, ANKFY1, APOBEC1, ARID3A, ARPC2, ATIC, C12orf76, C5orf47, CACNA1A, CAPZA2, CCDC33, CDC34, CDH1, CDK6, CDS2, CENPM, COL9A2, CP, CRHBP, CRYBG3, CRYL1, CSGALNACT2, CSNK2B, CSRNP2, DHFR, DHX36, DNAJA3, DNAJC18, EFHD2, EIF2AK3, EIF2S1, EIF5A, ELANE, ELF3, EPAS1, EPM2A, EPS15, EPS8, FAF2, FBN1, FGF12, FGFR2, FGFR4, FLG2, FUCA1, FZD7, GSKIP, GTF2E2, GTF2H2, H2BC21, HMGB1, HMGN4, HSPB6, HTATSF1, ICAM1, LTK, LYSMD3, MAN2B2, MAP2K1, MC5R, MCM3, MIA3, MICALL1, MMD2, MMP20, MST1R, MTFP1, MYO5C, NAP1L4, NCOA7, NOP56, NUFIP2, OR1D2, OS9, PAX7, PCK1, PCSK1N, PECAM1, PHAX, PKP2, PLAG1, PNLIP, PNPLA2, PPP2R2A, PTPN23, PYCR1, RAB1A, RER1, RNF217, RRN3, RUFY2, SHCBP1, SHISA5, SLC17A5, SLC20A1, SMAD6, SPIN4, SRFBP1, SRP9, STUB1, SYNE1, SYT1, THG1L, TMED10, TMEM130, TRPS1, TUBA4A, UBB, UNG, WDR12, ZCCHC7, ZNF22, ZNF346, ZNF385A, ZSCAN12, ZWINT

Column: ADVS-8-2101458-s006.xlsx-S_Table_8_1_TCGA-Unnamed_555
Caption: Supporting Table 8.1  Click here for additional data file
Genes (115): ABCA1, ACAN, AK4, ANKMY2, ARHGAP19, ARHGAP30, ARHGEF2, ASB2, BCAS1, BLCAP, BLNK, CD38, CDAN1, CDC123, CDC5L, CFAP298, CHPF, CIDEB, CNMD, CNP, CRYBA4, DCTPP1, DHRS2, DNAJC12, ENOPH1, EPAS1, ESRP1, F10, FLT3LG, FOXD4L4, GBF1, GEN1, GOLGA5, GOLT1B, GPC1, HNF4A, HRAS, IDH3A, IFI35, IGF1R, IMMP1L, ITM2A, KCTD11, KCTD5, KIAA1549, KPNB1, KRT81, LENG1, LNX1, LPCAT1, LRP12, LSS, LTC4S, LURAP1L, MAGEA3, MAP2K2, MCF2, MTSS1, MYB, MYL3, MYSM1, NBEAL2, NCAM1, NEUROG1, OAT, OR1F1, OSR2, OXTR, PAFAH1B1, PAK6, PDE12, PDLIM1, PEX13, PHF23, PPIAL4A, PRELP, PRMT5, PSG6, PSME3, PTER, PTPRF, RABGEF1, RCAN3, RECQL, RNF10, RPL23A, SHOC2, SIVA1, SLC17A6, SLC25A32, SLC35A3, SLC38A5, SNTG1, SNX7, SSR2, STIL, SYTL1, TACC3, TBC1D9, TBXAS1, TEDC2, TIMM8A, TMEM178A, TMEM9, TOPBP1, TP53BP2, TRIB2, TTYH3, UBE2F, UQCRQ, VANGL2, VCPKMT, VRK1, WDR43, WNT11

Column: ADVS-8-2101458-s006.xlsx-S_Table_8_1_TCGA-Unnamed_556
Caption: Supporting Table 8.1  Click here for additional data file
Genes (114): ABHD6, AMZ2, ATP5MG, ATP6V0E1, BCLAF1, BEAN1, BMPR1B, BSDC1, C1QL1, CASP1, CCDC127, CCN2, CCT3, CD44, CDH1, CER1, CFAP97, CHI3L1, CLCNKB, CLDN7, COL7A1, COX7C, CSRP2, CTDSPL2, CXCL9, CYSRT1, DYRK3, ECE1, ENO1, ENTREP1, F12, FADS3, FAM199X, FGL2, FRMD5, FRZB, FZD7, GALNT12, GNL3, HAGH, HMOX1, IGFBP4, INF2, ITGA7, ITSN1, KBTBD6, KDM5B, KIF5B, LAP3, LARP4, LAT, LRG1, MAP2K3, MAST1, MAX, MCL1, MED6, MFAP4, MGP, MID2, MORN4, MRGPRE, MYB, NCAPD2, NKX3-2, OGFOD1, OR2C1, ORC3, PA2G4, PDK1, PHF3, PLA2G7, PLN, POLR2A, PRRG4, PTGER2, PTGES, PTX3, R3HDM1, RAB4A, RASGRP1, RCN3, RHOH, RIPOR3, RNF24, RPL15, RPL21, RPS24, RUVBL1, RYBP, S100A3, SERF1A, SHMT1, SKA1, SKIC2, SLC16A7, SLC6A14, SLX1B, STK3, STX4, SUDS3, TIMM23B, TM2D1, TM9SF2, TMEM107, TTPA, UBE2S, UQCRFS1, UTP18, VEGFA, VEGFB, ZBTB14, ZCCHC2, ZNF618

Column: ADVS-8-2101458-s006.xlsx-S_Table_8_1_TCGA-Unnamed_557
Caption: Supporting Table 8.1  Click here for additional data file
Genes (118): ACAT1, ACOT8, ACYP1, ADAM12, ADRA2A, AIM2, ANKRD30B, AQP8, ARHGEF37, ARPC5, BCL9, CADM3, CANX, CASP9, CCDC61, CCNA1, CD81, CDC26, CDKN2B, CEBPB, CLCF1, CMTR1, COPS5, CREB1, CTSV, CYB5R2, DCAF12, DERL2, DIRAS2, DMAC2L, DNAJA2, DOK2, DUOXA1, EPHA5, ERAP2, ERCC6L, ERO1A, ESS2, F13A1, FABP4, FGFRL1, FST, GABRA4, GNB1, GTF2B, H1-2, H4C11, HEXD, HHIP, HNRNPR, HSD3B7, INSRR, KBTBD11, KCNQ3, KIF23, KPNA2, LAMP1, LEP, LIPA, MAP2K6, MAP7, MBD4, MCL1, MCM6, METTL17, MLN, MSI2, MYCN, N4BP1, NASP, NBN, NLN, NLRX1, NME1, NR2F1, NREP, NRG4, NUBPL, NUP50, NUP58, OR3A1, OR4B1, PAICS, PCNT, PDGFRL, PDHA1, PIK3R2, PLEKHA4, POLR1G, PPP6R2, PSPH, RABIF, RAD18, RBL2, RPL17, SCG5, SCUBE1, SGMS1, SIRPA, SLC16A10, SLC9A1, SMARCC1, SNTN, SRSF6, SSX2IP, STAM, SUPT7L, SYT9, TBL1XR1, TCFL5, TGIF1, THSD4, TMEM192, TMSB4X, TNFAIP2, TOR2A, WNT4, ZNF492

Column: ADVS-8-2101458-s006.xlsx-S_Table_8_1_TCGA-Unnamed_558
Caption: Supporting Table 8.1  Click here for additional data file
Genes (116): ACTA2, ADIPOQ, AK2, ANKHD1, ANO1, ANXA6, ARHGAP19, ATF1, BEND5, BLOC1S5, CCDC166, CCT2, CD1C, CD1D, CD46, CENPI, CENPU, CFAP69, CIB2, CSMD1, CYB5R2, CYP2A6, DCC, DDOST, DHRS11, DNAJB11, EFEMP1, ENY2, EPB41L2, EPHX1, F13B, FBRS, FERMT1, FNBP1L, FSTL1, FZR1, GCNT1, GHR, GLUD1, GOLGA8H, GPR143, H3C14, HNRNPA1, HNRNPA2B1, HNRNPC, HSPH1, INTS7, ISOC1, KRT12, LMBR1, MAP2K7, MDFI, MFNG, MIGA1, MMP3, MREG, MSH6, MTHFD1L, NARF, NCLN, NKD1, OBP2B, OPLAH, OR3A2, ORMDL2, OVOL1, PACRGL, PARM1, PFKFB4, PHF21B, PITPNA, PLD1, PMP22, PNRC1, PRDX1, PSMA1, PTPRT, RAB30, RARRES2, RBMXL2, RGS5, RNASE3, RNASEL, RRAS2, RSRC2, SDHA, SEC24D, SELENOT, SHF, SLC12A2, SLC19A1, SLC5A8, SLCO1B3, SNAPC1, SND1, SPAG5, SPDL1, SPTBN1, SST, STARD3NL, STX7, SUFU, SYNPO, TLL1, TMEM107, TMEM175, TNFAIP6, UBE2H, UGP2, UIMC1, USP39, VCP, VSIR, WIPF1, YJU2, ZBTB35

Column: ADVS-8-2101458-s006.xlsx-S_Table_8_1_TCGA-Unnamed_559
Caption: Supporting Table 8.1  Click here for additional data file
Genes (116): ACKR1, ADCY1, ADCYAP1R1, ADSS1, AK3, AQP3, ARID1A, ASCL2, ATXN1, BIRC5, BRIX1, C11orf96, CD274, CDC5L, CDCA7, CDH3, CELF4, CENPU, COTL1, COX6A1, CSF2RB, CTCF, DAGLA, DKK3, DTD1, DZIP1, EDNRA, EIF2AK2, EIF2S1, EIF4EBP3, EMG1, ENTPD2, ESPL1, F2, FAM171A1, FAM209A, FANCD2, FASTKD3, FGD5, FKBP11, FLRT3, FOCAD, FSD1, FSTL3, GMPR, IL33R, ITPRIP, KIAA0232, KY, LRBA, LSM6, MAP1A, MCCC2, MKI67, MYO5A, MYO5C, NDUFAF1, NDUFS4, NKAPD1, NKTR, NUP35, OXT, PBK, PDS5A, PHACTR2, PHF19, PITX2, PKDCC, PPP1CC, PRSS23, PSENEN, PTBP2, PTDSS2, PTGER2, PTGFR, PTP4A1, PTPRE, PTPRN2, RAB3GAP1, RANBP9, RASA1, RGCC, RGS21, RPS6KA3, SAMD9, SERPINB1, SGSM2, SH2B1, SHC4, SNX2, STING1, TBX5, TCF20, TEC, TGFB3, THAP5, THBS4, THEMIS2, TIA1, TMEM60, TP53INP1, TRAPPC11, TUBA1A, TUBGCP4, UBE2E3, UBE2S, UCHL1, USP37, VDR, WDR4, WDR45, ZNF143, ZNF467, ZNF503, ZRANB3, ZW10

Column: ADVS-8-2101458-s006.xlsx-S_Table_8_1_TCGA-Unnamed_560
Caption: Supporting Table 8.1  Click here for additional data file
Genes (116): ADGRL2, AKTIP, ALDH3B2, ATF3, ATXN10, CBR3, CCNT2, CD24, CDCA7, CDKAL1, CETN2, CHODL, CREBRF, CSNK1A1, CSTF2, CTCF, CTTN, CX3CR1, CYP51A1, DARS1, DCTN4, DHRS7B, DLC1, DMRT1, DONSON, DPH7, DZIP3, ELP4, EPPK1, ETF1, EXOSC6, F7, FAM120AOS, FANCC, FBXL13, FECH, FOSL1, GATB, GBP7, GCAT, GDF1, GEMIN4, GLIPR2, GNAZ, GTF2B, HAUS6, HCFC1R1, HERC6, HLA-G, HNRNPH1, HOGA1, HYOU1, IPO7, IRX4, ISG20, L3MBTL1, LMBRD1, LSM14B, LUM, MACROH2A1, MAD1L1, MAFF, MAPK10, MED14, MIPOL1, MRPL3, MSMO1, MYBBP1A, MYCN, NDST1, NDUFB3, NDUFV3, NOP2, NUP54, OR4K13, OR5B3, OXTR, PCBP3, PCSK6, PCYT2, PHB2, PI4K2B, PLIN3, PPP1CB, PRL, PTPRM, RNF7, ROCK1, RPS21, RRAGA, SELENOP, SLC27A1, SLC7A7, SNRNP25, SPP1, SRA1, SRD5A3, SSTR1, ST3GAL3, TIAM1, TIPE3, TMOD2, TRAF3IP3, TRMT6, TSPAN3, TUBB3, UBE2D3, UNK, UTP3, VPS26C, WDR37, WDR4, WDR76, XPNPEP1, YARS1, ZNF365

Column: ADVS-8-2101458-s006.xlsx-S_Table_8_1_TCGA-Unnamed_561
Caption: Supporting Table 8.1  Click here for additional data file
Genes (113): AKAP17A, AKIRIN2, ANKRD18A, AQP7, ARFGEF1, ARHGAP18, ARHGAP23, ARHGAP27, ARHGEF12, ASH2L, ATP9B, BEX1, CANT1, CCDC32, CCDC59, CCNA2, CCNB1IP1, CDK5, CDT1, CHMP5, CLDN1, CLIC4, CLU, COTL1, CRLF2, CUX1, DCAF15, DHDDS, DIP2A, DNM1L, ECHDC2, ERO1B, EXD3, F9, FAM149A, FEN1, GCDH, GDF10, GMPS, GNAI2, GNE, GSDMD, GSS, HAUS4, HSPA1B, HTATIP2, ICAM1, ICAM2, ICAM5, IFT46, JADE1, KDM3B, KIN, KRT25, LENEP, LOX, LRRC9, LYST, MRPL57, MSC, MSX1, MTHFD1, MYOT, NAP1L1, NAV2, NEBL, NF1, NOP56, NSD3, NUF2, ONECUT1, OR9K2, P2RY1, PDXP, PIGK, PIGW, PLA2G2A, PODNL1, POLRMT, PPP6C, PRLR, PRPSAP1, PSD3, RAB1A, RAB3B, RABL3, RAD51C, RHOG, ROMO1, RPLP1, RXRA, SCMH1, SESN3, SGTA, SH3PXD2B, SIAH1, SIRT3, SKAP2, SLC1A3, SLC27A1, SLC6A18, SLF2, SPIN4, SYNCRIP, TMEM135, TOPBP1, TUBGCP3, UTP6, VMA21, ZNF30, ZNF516, ZNF644, ZNF827

Column: ADVS-8-2101458-s006.xlsx-S_Table_8_1_TCGA-Unnamed_562
Caption: Supporting Table 8.1  Click here for additional data file
Genes (112): ACOX1, ADO, ADPRHL1, AFF3, AK5, ALDH1A2, ALG8, ANKRD10, ANKRD33B, APMAP, ARHGAP19, ASAP2, ASCL1, ASPH, ATP5PO, B3GNT7, BACH2, BCL2A1, BRI3BP, C19orf44, CARS2, CASZ1, CDCA8, CELF1, CHST15, CNTFR, CREB3L2, CRTAM, CSTB, CTSC, CXCL17, DAG1, DCAF16, DCTN4, DHX15, DNAJC18, DUSP26, DUSP6, EIF2B5, EIF3D, ENPP5, ERLIN1, EXO1, FABP6, FAM20A, FAM20C, FERRY3, FUT4, GATA6, GDF11, GFM1, GPKOW, GRM7, GUCD1, IDS, IFT22, IL1RN, INTS10, ITGAL, KANK1, KCTD17, LAMA5, LDB2, LRG1, LRRC37A2, LY6H, MAX, MBNL2, MMP3, N4BP3, NARS1, NDUFS4, NDUFV2, NFE2L1, NIP7, NUDT5, OR4Q3, P2RY2, PAM, PFDN5, PHB2, PIP4P2, PTPRC, PTPRCAP, PWP1, RAB29, RAD23B, RASGEF1C, RFC2, RGS5, RNASE12, RNF208, RPA1, RRP15, RTCA, S100A8, SLC24A1, SLC25A30, SLC25A32, SLC25A39, SLC2A4RG, SNX1, SRI, STS, TGM2, TIGAR, TMEM39A, UBE2K, WDR35, YLPM1, ZBTB2, ZCCHC14

Column: ADVS-8-2101458-s006.xlsx-S_Table_8_1_TCGA-Unnamed_563
Caption: Supporting Table 8.1  Click here for additional data file
Genes (113): ABHD16A, ACOT13, ACTL8, ADIPOR2, ALDH18A1, ARRB1, ASAP3, BTBD1, C5orf15, CALM3, CBLL1, CCT4, CDKN2C, DDX50, E2F5, EGLN3, EIF2S1, ERO1A, FAM20B, FAS, GDF15, GINS2, GLUL, GOLM1, GPR101, GPR12, HBS1L, HSD11B1, IGFBP6, IRAK3, IRS1, ISL1, KAZALD1, KCNMA1, KDM4A, KDM7A, KNL1, KPNA5, KRT27, KRT81, LPL, LRRC27, LRRCC1, LSP1, MCCC2, MED18, MKNK2, MMP7, MN1, MSH2, MTMR2, MYBBP1A, MYBL2, NEK9, NFKBIE, NHP2, NIBAN2, NINJ2, NOP53, NR2F1, OLA1, OR4M1, OSR2, P2RY4, P4HB, PAX3, PDGFRL, PLA2G12A, PLA2G6, PLCG2, PLIN4, PPP4R3A, PRDX4, PROS1, RAB44, RAB4A, RBPMS2, RGS2, RIC1, RPL8, RRBP1, SERPINB2, SERPINE2, SGPP2, SIGIRR, SLC25A4, SLC9A2, SMCO4, ST3GAL2, SUGT1, SUSD2, SYT3, TAX1BP1, TIGD3, TIMM21, TMCC1, TRIB2, TRIM56, TUBA4A, TUBE1, TXNDC11, TYMS, UBE2D4, URM1, USO1, USP31, VRK1, WDR11, WNT11, XDH, XIAP, ZKSCAN1, ZNF219

Column: ADVS-8-2101458-s006.xlsx-S_Table_8_1_TCGA-Unnamed_564
Caption: Supporting Table 8.1  Click here for additional data file
Genes (110): ABCF2, ACYP1, AFG2B, AHSA1, AKAP11, AKIRIN1, ANGPTL2, APMAP, ARCN1, ARHGAP1, ATP5PB, ATP6V0D1, B4GALT7, BASP1, BMERB1, BUD23, CACNB4, CALD1, CBFA2T2, CDT1, CFAP20, CIB4, CIMAP3, CLCN3, CLIC1, COL3A1, EFNB1, EIF1AX, EIF2A, EIF3H, ENOSF1, EPB41, ERF, ERO1A, EVI5, FABP1, FAM20C, FN3KRP, FNDC4, GAB1, GARRE1, GDF2, GFRA3, GNS, GRHPR, H2AC8, HIRA, HLA-A, ISCU, ITGA11, KAT2B, KIRREL2, LEPROTL1, LGMN, LOXL4, MED8, MMACHC, MRAP, MT1A, NAMPT, NBEAL2, NR2C2AP, OLFML2B, OTUD1, P2RY6, PA2G4, PBX3, PDCD11, PIGU, PIN4, PLPPR1, PLTP, PNN, PRICKLE1, PRXL2A, PSG5, PSMA1, PSMD12, PTF1A, PTPRC, RAB2B, RAMP3, RNF32, RPL27A, RPS19BP1, RPS2, S100A13, SEPHS1, SLC27A4, SLC34A1, SLF1, SNRPA1, STEAP4, SYT8, TAF9, TAOK1, TBCK, THNSL2, TSPAN9, TSR2, UBE2E1, UBE2S, UBE2W, UFD1, USP19, UTP3, VPS13C, ZMYM6, ZNF611, ZNF808

Column: ADVS-8-2101458-s006.xlsx-S_Table_8_1_TCGA-Unnamed_565
Caption: Supporting Table 8.1  Click here for additional data file
Genes (109): ACD, ACTR1A, AGO3, ATP6AP1, CABYR, CAMSAP3, CCDC14, CCN2, CCND1, CELF6, CENPF, CENPI, CENPU, CEP170, CHMP2B, CIRBP, CNKSR3, COL7A1, CSRNP2, CUL9, CXCL1, CYP4B1, DAZAP1, DNAJC12, DNASE1, DNM3, EEF2, EIF2AK3, ENY2, EREG, ERG28, EVL, FABP5, FNDC3B, FOXC2, FRMD4A, FSD1, GATM, GDF3, GEMIN2, GFAP, GGA2, GKAP1, GNG2, GOLT1B, GPR19, GPR39, H2AC25, HABP2, HDGF, HOXB6, ICOS, IFT80, IL6R, KRTAP19-2, LAMA2, LARP4, LOX, MAD2L1, MCM10, MED8, MFNG, MMP14, MPHOSPH9, MRPL58, MRPS7, MX1, MYC, NBEAL2, NET1, NEU3, NMRK1, OR2B3, OSBPL2, P2RY11, PAFAH1B1, PCBP4, PHTF1, PIGB, PITX1, PLS3, PRSS2, PTGS2, PTP4A2, RABGGTB, RERE, RNF123, RNF20, SEPSECS, SETD7, SGCB, SINHCAF, SLC5A6, SLC6A5, SLC7A8, SOS2, SPG7, SSH1, TEX261, TJP2, TMEM25, TMEM68, TUBB4A, TYMP, UCHL1, VAT1, VLDLR, WDCP, ZFAND2A

Column: ADVS-8-2101458-s006.xlsx-S_Table_8_1_TCGA-Unnamed_566
Caption: Supporting Table 8.1  Click here for additional data file
Genes (107): AFTPH, AGPAT1, AHR, ANKRD28, AP3M2, ARHGEF17, ATP6V0E2, B3GNT7, BHLHE41, BRCA1, BTNL9, CACNB2, CASP3, CCDC160, CCT8, CENPQ, CHML, CMAS, CPZ, CTNND1, CXCL10, CYP2J2, CYP39A1, CYP4B1, DCXR, DHX30, DIS3, DKC1, DNTTIP2, EEF1AKMT3, EID3, ELF5, EMP1, EPHA4, EPS8, EVI2A, FIGNL1, FUT8, G3BP1, GALK2, GCH1, GCLM, GDF5, GLRX5, GSN, HIPK2, HMSD, HUWE1, IL6, INSYN1, ITGB7, KCNH3, KLF1, KRAS, LGALS9, LGR5, LRCH3, MACROD1, MAFG, MAPK1, MASP1, MPND, MPP3, MRM2, MRPL48, MYBPH, NBR1, NCOA4, NIPBL, NUCLEOLIN, OR2J3, OR8U8, OSMR, OXA1L, PAM, PCGF2, PDLIM5, PIN1, PLPPR4, POLR1D, PRCP, PSMC3IP, PTGES, PURA, RAP1GAP2, RFC3, RIOK3, RPL23A, SCP2, SEPHS1, SERTAD2, SFPQ, SNN, SRGN, SRSF3, STK3, STPG1, SULT1A1, SUPT16H, TGFBRAP1, TOMM70, TRIM28, UQCRB, VRK2, WNT1, YIPF5, ZNF385D

Column: ADVS-8-2101458-s006.xlsx-S_Table_8_1_TCGA-Unnamed_567
Caption: Supporting Table 8.1  Click here for additional data file
Genes (107): ABCF2, ADH1A, AFP, B2M, B4GALT6, BLCAP, BNIP5, C1D, CACNA2D1, CCDC18, CEACAM5, CEP250, CEP350, CEP41, CHMP4A, COL11A2, CRMP1, CTNS, CUBN, CXorf65, CYFIP2, DCTN3, DDX19A, DUS4L, DYNC2I2, EEF1AKMT2, EEF1E1, EGFR, ETFB, FAH, FAM162A, FITM2, FKBP1A, FTSJ1, GDF6, GNL1, GOLGA6A, GOLGB1, H2AC20, HEATR1, HLA-DRB4, HLA-G, HOXA9, HPSE, HTT, HYAL2, INPP5D, INPP5K, INPPL1, LY6D, MAN1A2, MAPK1IP1L, MFAP3, MSH6, MSL2, NAA38, NABP1, NDUFA7, NDUFV1, NELL1, NFU1, NKX1-2, NKX2-2, NUMA1, OR14J1, OR8U9, OR9G9, OTX2, PDIA6, PDLIM7, PELI3, PHF13, PITPNB, PLAU, PPP2R5C, PRDM10, PSMC3IP, PTGFR, RAPGEF4, RAPH1, RB1CC1, RUSC1, SALL3, SEC62, SETBP1, SKP2, SLC11A2, SLC1A2, SLC7A1, SLIT3, SMARCC1, SMIM19, SMPD1, SNX10, SP2, SPIN1, SRP14, STAP1, TFEC, TINAGL1, TMEM65, TOP1, TOX, TSPAN5, UBC, UQCRC2, WT1

Column: ADVS-8-2101458-s006.xlsx-S_Table_8_1_TCGA-Unnamed_568
Caption: Supporting Table 8.1  Click here for additional data file
Genes (108): ABAT, ADGRG6, AGPAT1, ALAD, ANXA7, ANXA9, AP4S1, APLF, AVPR1A, B3GALT4, BAG1, BSG, BSPRY, BTF3, C1QBP, C6orf118, CHAC1, CHEK1, CLMN, CNOT2, CRELD1, DNMT1, ECT2, EID1, EPS15, ESD, FLG, FOXQ1, GADD45B, GCNT1, GDF7, GLCCI1, GNB3, GPRC5B, GRPEL2, HIVEP2, HK3, HNRNPUL2, HPSE2, HR, HS3ST6, IER3, IGF1, IPO9, ITGB5, KRTAP1-5, LGR5, LIN9, LINGO1, LMNB1, LNPEP, MARK3, MDP1, MECOM, MEPCE, MRPL19, MRPL40, NAA35, NCKIPSD, NOC3L, NUDT16L1, NXN, OLA1, OR10C1, OR9G9, PCDH8, PCSK9, PEF1, PITPNB, PNO1, PPP3CC, PSMA1, PSMC5, PSMG1, RAB6B, RNF182, ROBO1, RRS1, RTEL1, S100A6, SELENBP1, SEMA5A, SH3BGRL3, SMAD1, SMURF1, SNRK, SOD2, SRPX2, SSBP3, SSH1, ST3GAL1, SYPL2, TEX261, TLE1, TM6SF1, TMEM140, TMEM176A, TSPAN9, TUBG1, TUFM, UBE3B, UCHL5, UFC1, USP13, VPS26B, WDR3, ZBTB4, ZNF736

Column: ADVS-8-2101458-s006.xlsx-S_Table_8_1_TCGA-Unnamed_569
Caption: Supporting Table 8.1  Click here for additional data file
Genes (108): ACSL1, ACTL6A, AIRIM, APCS, APOL3, ARHGAP39, ARHGEF4, ARL2, ARMC10, AURKAIP1, BABAM2, C18orf54, CASP7, CBX3, CFAP410, CKS1B, CLK1, CRIP1, CRYAB, CTU2, CUTA, CXCL9, DDOST, DENR, DMXL2, DPPA4, ELK1, EMCN, FAM163A, FFAR4, FGF8, FNDC3B, FZD7, GDF9, GHR, HES2, HRG, HSPA8, HSPH1, ICAM3, ICAM4, IFIT2, IL15RA, JADE1, KCNJ1, LATS2, LBR, LRP8, MAP2K6, MED24, MGAT2, MKI67, MOSPD1, MRPS23, MYO9B, NDUFB7, NDUFS4, NIFK, OGT, OR2A2, PELI2, PFKFB2, PGAP4, PGPEP1L, PIBF1, PLEKHG5, PMP22, POLR3A, POM121, PON3, PPP1R3C, PRIM2, PSMA2, PSME3IP1, PTGES, QKI, RBBP7, RHOBTB2, RING1, RIOK3, RNASEH2A, RNF149, RPL23A, SAMD9, SELENBP1, SGMS2, SH3BGRL3, SIDT2, SKA1, SKIL, SLC12A5, SLC16A9, SNX30, SULT1A1, TBC1D2B, TBL1X, TGM1, TIMM23B, TMEM70, TNFSF9, TOM1L1, TRAF4, TRIB3, TYSND1, WDR47, ZFAND1, ZNF367, ZNF644
